Gene lists read by software from the paper's tables and supplementary files (Rummagene). Names were converted to human gene symbols, whatever the organism studied; row order is not kept.

Genes (10): APC, ARID1A, BRAF, CIC, EGFR, GATA3, KRAS, PIK3CA, TP53, TTN
Column: 41467_2025_66220_MOESM4_ESM.xlsx-Figure4a_Supp-Fig3-gene; 41467_2025_66220_MOESM4_ESM.xlsx-Figure4b-gene

Genes (5): EGFR, KRAS, PIK3CA, TP53, TTN
Column: 41467_2025_66220_MOESM4_ESM.xlsx-Figure4h-gene

Paper: PMC12738713
